Source: Rummagene, which extracts columns of genes from supplementary tables. Genes are given as human symbols even where the study used another organism, and not in the table's order.

Genes (5): C12orf57 C2 C3 C4A PLAC8
Column: 13071_2025_7115_MOESM1_ESM.docx-4-EXV3

Paper: PMC12681145
